Paper: PMC9529122
Source: Rummagene, which extracts columns of genes from supplementary tables. Genes are given as human symbols even where the study used another organism, and not in the table's order.

Column: pone.0274785.s002.xlsx-S1_Table-S1A_Table_Differentially_expressed_genes_in_HeyA8_overexpressin_ZNF521_vs_HeyA8_control_cells
Caption: expression of several regulatory genes which are relevant in cancer [54,55] (Fig 5 and **S1**)  Differentially expressed genes (DEGs) in HeyA8 (A) and ES-2 (B) OC cell lines with fold change and p-value.(XLSX)  Click here for additional data file
Genes (1881): A4GALT AASDH ABCA3 ABCA5 ABCB11 ABCC1 ABHD17A ABHD2 ACBD7 ACD ACTMAP ACTR6 ACVR2B ADAM15 ADAM19 ADAM9 ADGRE1 ADGRL2 ADGRV1 ADISSP ADK ADRM1 AEBP1 AGAP3 AGL AGTPBP1 AGTRAP AHI1 AHNAK2 AIDA AIMP1 AIP AJAP1 AK1 AK5 AKAP11 AKAP9 AKT1 ALG12 ALG3 ALKBH4 ALMS1 ALOX5AP ALYREF AMN1 ANAPC10 ANAPC13 ANAPC4 ANGPT1 ANK1 ANKIB1 ANKRD1 ANKRD12 ANKRD13D ANKRD26 ANKRD36 ANKRD36C ANKRD46 ANKRD49 ANKRD50 ANLN ANPEP ANTKMT ANTXR1 ANTXR2 ANXA1 AP1S2 AP3D1 AP5Z1 APBA3 APC APRT ARAP2 ARAP3 ARFGAP1 ARFGEF1 ARFRP1 ARHGAP18 ARHGAP29 ARHGAP42 ARHGAP45 ARHGDIA ARID2 ARID3A ARID4A ARID4B ARL14EP ARL2 ARL6 ARL6IP4 ARMC6 ARPC3 ASB6 ASF1A ASNSD1 ASPHD1 ASPM ASPSCR1 ASS1 ATAD2 ATAD3A ATAD3B ATAD5 ATG2B ATG4D ATG5 ATM ATP11C ATP13A2 ATP2B1 ATP5F1C ATP5F1D ATP5MF ATP5MJ ATP5MK ATP5PB ATP5PO ATP6V0D1 ATP6V0E2 ATRX ATXN2L AURKAIP1 AXL AZI2 B2M B3GAT3 B3GNT5 B4GALT2 B4GALT7 BAD BAG2 BAZ2A BAZ2B BBIP1 BCHE BCL2A1 BCL7C BCR BDH2 BEND3 BET1L BGN BIN1 BIRC2 BIRC6 BLID BLOC1S2 BLTP1 BLVRB BLZF1 BNIP3 BOD1L1 BOK BOLA3 BOP1 BORA BPTF BRAT1 BRCA1 BRD10 BRF1 BRIP1 BRMS1 BRWD1 BRWD3 BSG BTBD2 BTBD8 BTF3L4 BZW1 C11orf68 C12orf56 C12orf57 C18orf54 C19orf25 C19orf33 C19orf53 C1GALT1C1 C1QTNF1 C1orf159 C21orf91 C2CD2 C2CD5 C2orf76 C3 C3orf38 C5orf34 C8orf82 CA14 CAAP1 CACNA2D1 CACTIN CAMSAP2 CAND2 CAPN7 CAPNS1 CAPRIN2 CARD10 CARD11 CARMIL2 CASP2 CASP8AP2 CAVIN3 CBARP CBX3 CCDC112 CCDC122 CCDC124 CCDC144A CCDC15 CCDC152 CCDC167 CCDC18 CCDC186 CCDC190 CCDC191 CCDC22 CCDC28A CCDC82 CCDC90B CCNC CCNE2 CCNI CCNT2 CCP110 CCT2 CD109 CD151 CD2AP CD320 CD46 CD82 CDC34 CDC37 CDC42 CDC42BPA CDC42BPB CDC42EP1 CDC42EP2 CDC42EP4 CDCA2 CDH4 CDK1 CDK10 CDK16 CDK2AP2 CDKN3 CDT1 CENPB CENPC CENPE CENPF CENPI CENPK CENPQ CENPU CENPX CEP112 CEP120 CEP128 CEP135 CEP15 CEP152 CEP162 CEP170 CEP290 CEP295 CEP350 CEP55 CEP57 CEP63 CEP70 CEP83 CEP85L CFAP54 CFTR CHAC1 CHAC2 CHCHD6 CHD1 CHD2 CHD3 CHD9 CHLSN CHM CHML CHMP5 CHRNA1 CHRNA10 CHURC1 CIAO2A CIAO3 CIBAR1 CIP2A CISD1 CIZ1 CKAP2L CKS2 CLDND1 CLEC2B CLEC5A CLGN CLK1 CLOCK CLPP CLTB CLUH CMC2 CMTM4 CNIH4 CNOT12 CNTRL COA5 COA6 COCH COG6 COL12A1 COL1A1 COL6A1 COL6A2 COL6A3 COL7A1 COMMD10 COMMD2 COMMD5 COMMD6 COMMD8 COMT COPE COPS2 COPS4 COQ4 CORO1B COX6C COX7B COX7C COXFA4 CPED1 CPLANE1 CPNE7 CPSF7 CRBN CREB3L1 CREM CRIP2 CROCC CRYBG3 CS CSF1 CSF2 CSK CSMD3 CSNK1G2 CST3 CTBP1 CTNNAL1 CTSD CTSK CUL4B CUL5 CUX1 CWC15 CWC22 CWC27 CWF19L2 CXCL1 CXCL3 CXCL8 CYB5R3 CYBA CYBRD1 CYC1 CYRIA CYSTM1 DAPK3 DBF4 DBI DBN1 DBNDD1 DCAF13 DCAF15 DCLRE1A DCPH1 DCUN1D1 DDA1 DDT DDX1 DDX46 DDX49 DDX54 DDX60 DDX60L DEAF1 DEDD2 DEK DENND10 DENND1B DENND2B DENND4A DENND5B DEPDC1 DEPDC1B DEPDC7 DGCR6L DGKA DGKZ DHX29 DHX30 DHX34 DHX36 DHX37 DIAPH1 DICER1 DLG1 DLGAP5 DMWD DMXL1 DMXL2 DNA2 DNAAF11 DNAAF5 DNAH14 DNAJB12 DNAJB14 DNAJB4 DNAJB9 DNAJC13 DNAJC19 DNAJC2 DNAJC5 DNM1 DNMT1 DNPH1 DNTTIP2 DOCK11 DOCK7 DOHH DOP1B DPH1 DPM1 DPP7 DPP8 DRAP1 DSG2 DUS1L DUS3L DUSP7 DVL1 DYNC2H1 DYNC2I2 DYNC2LI1 DYNLRB1 DYNLT3 DYSF E2F4 E4F1 ECE1 ECHDC1 EDEM1 EDEM3 EDF1 EEA1 EEF2 EEIG2 EFCAB13 EFCAB7 EFEMP2 EFHD2 EGFL7 EGR1 EHD2 EIF2S2 EIF3E EIF3G EIF3M EIF4E EIF4EBP1 EIF5B ELMOD2 ELOB ELOC ELOVL6 EMC10 EMC2 EML5 ENG ENPP4 ENY2 EP400 EPG5 EPHB2 EPHB4 EPS8L2 ERAP2 ERBIN ERCC6L2 ERCC8 ERF ERGIC2 ERI2 ERN1 ESCO1 ESF1 ESRP1 ESRRA ETAA1 ETFB EVI2A EVI5 EVI5L EXOSC4 EXOSC5 EXTL2 F8 FAAP100 FABP5 FADS3 FAM111B FAM135A FAM161A FAM168A FAM169A FAM222B FAM229B FAM241B FAM89B FANCB FANCM FAP FAR1 FARSA FASTK FASTKD1 FAT3 FAT4 FAU FBLN1 FBXL13 FBXL15 FBXL19 FBXO28 FBXO4 FBXW5 FDX2 FDXR FER FERRY3 FGF13 FGF5 FGFBP1 FGFR1 FGFR1OP2 FHOD3 FILIP1L FIS1 FKBP3 FKBP8 FLYWCH2 FMN1 FN1 FNBP4 FOSL1 FOSL2 FPGS FRAS1 FRYL FSCN1 FSTL3 FTL FUNDC2 FUS FXR1 FXYD5 FZR1 G0S2 G2E3 G6PC3 GADD45GIP1 GALK1 GALNT1 GALNT10 GATAD2A GATD1 GBF1 GBP3 GCA GCC2 GDAP2 GDF15 GEMIN2 GEN1 GFER GFM2 GGH GGT1 GIN1 GIPC1 GIT1 GLI2 GLMP GLRX GMNN GNA11 GNA12 GNA15 GNAS GNG7 GNL3 GNL3L GNPDA2 GNPTAB GOLGA3 GOLGA4 GOLGA8A GOLGA8B GOLGB1 GPAA1 GPC1 GPIHBP1 GPR180 GPS1 GPSM2 GPX4 GRAMD1A GRAMD1C GRINA GRK2 GRK6 GSE1 GSK3A GSKIP GSN GSTP1 GTF2F2 GTF2H5 GTF3A GTF3C5 GUCY1A2 GUK1 GXYLT1 H1-10 H1-4 H2AC11 H2AC12 H2AC13 H2AC14 H2AC16 H2AC17 H2AC20 H2AC6 H2AJ H2BC10 H2BC12 H2BC13 H2BC21 H2BC4 H3C1 H3C10 H3C11 H3C13 H3C15 H3C3 H3C4 H4C11 H4C12 H4C13 HAGH HAGHL HAT1 HAUS1 HAUS6 HAUS7 HCN2 HDAC11 HDAC6 HEATR5A HECTD1 HECTD3 HGH1 HIC2 HIGD1A HINT1 HIP1R HIPK2 HIRIP3 HLA-A HLA-C HMGA1 HMGB1 HMGB2 HMGCS1 HMGN5 HMMR HNRNPA0 HNRNPU HNRNPUL1 HNRNPUL2 HOMER3 HOXB9 HPF1 HPS3 HSBP1 HSP90AA1 HSPA13 HSPA5 HSPB1 HSPBP1 HYAL2 HYI ICAM1 ICE2 ID1 IDH3G IDI1 IFI16 IFI30 IFI44 IFITM2 IFITM3 IFRD2 IGF2BP1 IGFBP2 IGFBP3 IGSF23 IKBKE IL11 IL11RA IL18 IL1B IL32 IMPA1 INO80E INTS1 INTS11 IQCJ IREB2 IRF2BP1 IRF3 IRGQ ISG15 ISOC2 ISYNA1 ITGA1 ITGAE ITGB3 ITM2C ITSN2 JARID2 JDP2 JMJD1C JMJD4 JMJD7 JMJD8 JUNB KATNB1 KATNBL1 KBTBD8 KCNAB2 KCNG1 KCNJ12 KCTD17 KCTD3 KCTD4 KDELR1 KHSRP KIAA2013 KIF11 KIF13B KIF14 KIF1C KIF20B KIF21A KIF2A KIF3A KIF3C KIF5B KIFC3 KIRREL1 KISS1 KITLG KLF12 KLF9 KLHL17 KLHL28 KLHL35 KLRC2 KNL1 KNTC1 KPNA5 KRABD4 KRCC1 KRIT1 KRR1 KTN1 KYAT3 LACC1 LAMTOR3 LAMTOR4 LARP1 LARP7 LCORL LDHB LEPR LGALS1 LIF LIFR LIG4 LIMCH1 LIMD2 LIMK1 LIN9 LLGL1 LMAN2 LMBRD2 LMF2 LMNA LMNB2 LOC728392 LONP1 LOXL1 LRFN4 LRP5 LRPAP1 LRPPRC LRRC14 LRRC34 LRRC40 LRRC45 LRRIQ1 LRTM3 LRWD1 LSM3 LSM5 LSM7 LSM8 LTBP3 LTBR LTN1 LTV1 LUC7L3 LY96 LYRM1 LYSMD3 LYST LZTR1 LZTS2 MACROD1 MAD2L1 MAFG MAFK MAGOH MAGOHB MANEA MAP1A MAP1B MAP1LC3B MAP2K5 MAP3K11 MAP3K2 MAP4 MAP4K2 MAP9 MAPK12 MAPK1IP1L MAPK8 MARCHF7 MARK4 MATN2 MAVS MAZ MBD3 MBNL2 MBNL3 MBOAT2 MBTPS2 MCAT MCEE MCM5 MCM8 MCRIP1 MCRIP2 MCTS1 MDFI MDH1 MDK MED13 MED16 MED21 MED29 MEF2D MEN1 METAP2 METRN METTL18 METTL26 METTL5 MFAP2 MFGE8 MFN1 MFSD12 MGA MIB2 MICAL2 MICALL1 MICOS10 MID1IP1 MIDEAS MIPOL1 MIS18BP1 MLF1 MLLT3 MLST8 MMADHC MME MMP16 MMP2 MMS22L MNS1 MNT MOB2 MON1A MON2 MORC3 MOSPD1 MOV10 MPDZ MPG MPHOSPH10 MPHOSPH9 MPST MPV17L2 MRC1 MRC2 MRPL13 MRPL23 MRPL28 MRPL3 MRPL32 MRPL38 MRPL4 MRPL41 MRPL42 MRPL47 MRPL50 MRPL54 MRPL55 MRPS18A MRPS18C MRPS22 MRPS23 MSH2 MT-CO1 MT-CO2 MT-CO3 MT-ND6 MT1E MT2A MTERF3 MTFP1 MTG2 MTLN MTMR4 MTSS2 MTX3 MUS81 MVB12A MVD MVP MYBBP1A MYBL2 MYCBP2 MYEF2 MYG1 MYL4 MYL6B MYNN MYO10 MYO9A N4BP2 N4BP2L2 N4BP3 NAA20 NAA38 NACC1 NAGPA NAP1L5 NAPB NAV1 NBEA NBEAL2 NBN NBPF20 NCAPG NCAPH2 NCDN NCKAP1 NCKAP1L NCLN NDN NDUFA11 NDUFA13 NDUFA5 NDUFAF4 NDUFB1 NDUFB3 NDUFB5 NDUFB7 NDUFS4 NDUFS5 NDUFS6 NDUFS7 NDUFS8 NDUFV1 NECTIN2 NEDD1 NEK1 NEK2 NEK7 NELFA NELFB NEMF NES NEXN NFE2L2 NFIC NFKB2 NFKBIA NFKBIE NFU1 NFYB NHERF1 NHERF2 NIBAN2 NIFK NIN NINJ1 NIPBL NIPSNAP3A NKTR NLGN1 NLRP1 NMD3 NME3 NME7 NOB1 NOC3L NOC4L NOL12 NOL3 NOL8 NOP10 NOP58 NOSIP NOXO1 NR1H2 NR2F6 NRAS NRIP1 NRSN2 NSA2 NSMCE4A NSRP1 NTHL1 NTMT1 NTN4 NUBP2 NUCB2 NUDCD1 NUDT12 NUDT22 NUF2 NUMB NUP107 NUP210 NUP58 NXF1 OAF OAZ1 OBI1 OCRL ODF2L ODR4 OGA OGFOD3 ONECUT2 OPA1 ORC3 ORC4 ORC5 OSBPL5 OSBPL8 OSGIN1 OSTC OTUD3 OTULINL OXR1 OXSM P2RY6 P3H2 P4HA1 PABPC1 PABPC3 PACS1 PACS2 PACSIN3 PAFAH1B3 PAGE1 PAIP2 PAPOLA PAQR4 PARP10 PARPBP PARVA PATL1 PAXX PBDC1 PC PCID2 PCM1 PDCD10 PDE1C PDE2A PDE7B PDGFRB PDIK1L PDLIM4 PDLIM7 PDS5A PECAM1 PEMT PES1 PET100 PEX16 PFDN4 PFKL PGAP6 PGF PGLS PHF3 PHIP PHPT1 PHTF2 PIBF1 PIGA PIGK PIGQ PIK3C2A PIK3CA PIK3R2 PIN1 PITPNC1 PITPNM1 PKD2L1 PKMYT1 PKN1 PLA2G4A PLAUR PLBD1 PLCB3 PLCB4 PLCD3 PLCE1 PLCZ1 PLD2 PLEKHA4 PLEKHJ1 PLEKHM2 PLK4 PLS3 PLXNB2 PMAIP1 PML PNMA2 PNN PNPLA6 PNPLA8 PODXL POLD1 POLE2 POLG2 POLK POLM POLQ POLR1A POLR2E POLR2I POLR2J POLR2K POLR2L POLR3G POLRMT POMT2 POR POT1 PPA2 PPIAL4A PPIG PPIL3 PPIP5K1 PPIP5K2 PPM1F PPP1R12C PPP1R14B PPP1R14C PPP1R15A PPP1R35 PPP1R37 PPP1R9B PPP2R3A PPP2R3C PPP6R2 PRAF2 PRDX2 PRDX5 PRICKLE1 PRICKLE3 PRKACA PRKACB PRKAR1B PRMT1 PRMT3 PROS1 PRP4K PRPF18 PRPF40A PRSS12 PSMA2 PSMA3 PSMA4 PSMC6 PSMD8 PTAR1 PTBP2 PTCH2 PTER PTGES2 PTMA PTMS PTOV1 PTPN13 PTPN4 PTRH2 PTS PUF60 PUS7L PUSL1 PXN PYROXD1 R3HCC1L R3HDM2 R3HDM4 RAB1B RAB5IF RABEP2 RABGAP1 RABGGTB RABL6 RAC2 RAC3 RAD23A RAD50 RAD51AP1 RAI14 RALGAPA1 RANBP10 RANBP2 RANBP6 RARS2 RASA1 RASSF8 RAVER1 RB1CC1 RBAK RBBP6 RBBP8 RBIS RBM34 RBM38 RBM41 RBM42 RBX1 RCC1L RCE1 RCHY1 RCN2 RECQL RECQL4 RESF1 REV3L REXO1 RGS14 RGS3 RGS4 RGS9 RHOC RHOG RHOT2 RIC8A RICTOR RIDA RIF1 RIN1 RIPOR1 RLIG1 RMI1 RND3 RNF166 RNF6 RNMT RO60 ROBO4 ROCK1 ROCK2 ROS1 RPA3 RPAP2 RPAP3 RPF2 RPGRIP1L RPL18A RPL19 RPL21 RPL22L1 RPL23 RPL24 RPL26 RPL26L1 RPL27 RPL31 RPL34 RPL35 RPL35A RPL36 RPL37 RPL39 RPL39L RPL5 RPL7 RPL7A RPL8 RPLP2 RPP25 RPS10 RPS15 RPS15A RPS17 RPS19BP1 RPS20 RPS25 RPS26 RPS27 RPS27A RPS27L RPS3A RPS6KB2 RPS7 RPUSD1 RRAD RRM2B RRP7A RRP9 RSF1 RUMY1 RUSF1 RUVBL2 S100A11 S100A3 SAA1 SAA2 SACK1G SAFB SAMD1 SAMD10 SAMD9 SAMTOR SAR1B SAXO6 SBF1 SC5D SCAF1 SCAF11 SCAMP4 SCARF2 SCFD1 SCLT1 SCML1 SCO2 SCP2 SCYL1 SCYL2 SDC1 SDC3 SDF2L1 SDF4 SEC11A SEC22A SECISBP2L SELENOO SELENOT SEM1 SEMA3A SEMA5A SEMA6B SENP7 SEPTIN10 SEPTIN7 SEPTIN9 SERPINA1 SERPINI1 SETD1B SETX SF3A1 SF3A2 SF3B4 SF3B5 SF3B6 SFN SGO1 SGO2 SGSM3 SGTA SH2B1 SH2B3 SH3BGRL3 SH3GL1 SH3GLB2 SHBG SHISA2 SHISA5 SHKBP1 SHLD2 SHOC2 SIGIRR SIGLEC15 SIPA1 SIRAL2 SIVA1 SKAP1 SKIC3 SLC16A3 SLC22A15 SLC25A1 SLC25A10 SLC25A23 SLC25A36 SLC25A39 SLC2A13 SLC30A9 SLC35A1 SLC37A1 SLC38A10 SLC39A10 SLC39A13 SLC4A2 SLC4A8 SLC51B SLC7A5 SLC9A1 SLCO1B3 SLCO4A1 SLF2 SLIRP SLIT3 SLK SLTM SLX9 SMARCA1 SMARCA5 SMARCC2 SMC1A SMC2 SMC3 SMC4 SMC5 SMC6 SMCHD1 SMG1 SMG6 SMG7 SMG9 SMIM19 SMOX SMPD2 SMTN SNAPC2 SNRPA1 SNRPE SNRPG SNX10 SNX13 SNX14 SNX2 SNX6 SORBS3 SOX12 SP100 SP3 SPDL1 SPHK1 SPINDOC SPNS1 SPSB3 SPTBN1 SPTBN2 SREK1 SRGAP2 SRGN SRM SRP9 SRRM2 SSB SSNA1 SSR4 SSX2IP ST3GAL6 ST6GALNAC3 ST6GALNAC4 STAG1 STAG2 STC2 STEAP1 STEAP1B STEAP3 STK11 STK25 STOML1 STRN3 STRN4 STUB1 STX10 STXBP1 STXBP2 STXBP3 STXBP4 SUB1 SUCLA2 SUCO SUGT1 SULF1 SUSD6 SUV39H2 SYDE2 SYNE2 SYNGR2 SYNJ1 SYNPO SYNPO2 SYTL2 TAB1 TAF10 TAF1D TAF6 TAF7 TAGLN TALDO1 TANC2 TANK TAOK1 TAOK3 TARBP2 TASOR TATDN1 TAX1BP1 TBC1D15 TBC1D23 TBCB TBCC TBK1 TBL3 TCEAL9 TCF12 TEFM TELO2 TEP1 TET1 TEX15 TEX30 TFCP2L1 TGDS TGFB1 TGFBI TGOLN2 THAP12 THAP2 THAP4 THAP9 THEM6 THOC1 THOC2 THOP1 THSD1 THUMPD2 TIA1 TIMM17A TIMM17B TIMM44 TIMP1 TIMP2 TIPRL TM4SF1 TM4SF18 TMC6 TMEM115 TMEM126B TMEM129 TMEM131 TMEM132A TMEM141 TMEM178A TMEM222 TMEM250 TMEM259 TMEM268 TMEM51 TMEM54 TMEM63B TMF1 TMSB10 TMTC3 TMUB1 TNFRSF12A TNIP1 TNIP2 TNNT1 TNPO1 TNRC6C TOB2 TOM1 TOMM40 TOMM5 TOMM6 TONSL TOP2A TOP2B TOPBP1 TOPORS TOR2A TOR4A TP53 TP53I13 TP53INP2 TPM2 TPP1 TPR TPRA1 TPRKB TPRN TPT1 TRABD TRAF1 TRAF2 TRAF4 TRAF7 TRAM2 TRAPPC1 TRAPPC11 TRAPPC13 TRAPPC5 TRHDE TRIM16 TRIM23 TRIM25 TRIM47 TRIP11 TRIP6 TRMT1 TRMT11 TRMT13 TRMT2A TRMT61A TRPC6 TRPM2 TRPM7 TSGA10 TSLIG1 TSNARE1 TSPAN4 TSPO TSPYL5 TSR3 TSSC4 TTC14 TTC21B TTC3 TTC32 TTC33 TTK TTLL12 TUBB3 TUBG1 TUG1 TUT7 TVP23B TWF1 TWF2 TWIST1 TXN TXNDC16 TXNDC17 TXNIP TXNRD1 U2AF2 U2SURP UACA UBA3 UBA5 UBA6 UBALD2 UBE2S UBE2W UBL4A UBR2 UBR3 UBTD1 UBXN1 UBXN4 UBXN6 UBXN7 UCHL3 UFL1 UFM1 UGGT2 UHRF1 UHRF2 UNC93B1 UNKL UPF2 UPF3B UQCC3 UQCRB UQCRH UQCRHL UROD USP1 USP15 USP16 USP25 USP34 USP38 USP47 USP53 USPL1 UTRN VAV2 VBP1 VCAN VEPH1 VPS13A VPS13B VPS13C VPS29 VPS45 VPS50 VPS51 VPS54 WASF2 WASHC3 WASHC4 WBP2 WBP4 WDFY1 WDHD1 WDR13 WDR19 WDR75 WDTC1 WIZ WTIP WWC1 XRCC4 XRN1 XYLT2 YDJC YEATS4 YIPF2 YJU2B YLPM1 YOD1 YTHDC2 ZBED8 ZBTB11 ZBTB14 ZBTB17 ZBTB26 ZBTB37 ZBTB41 ZBTB42 ZBTB6 ZBTB7B ZC2HC1A ZC3H12A ZC3H15 ZC3H7B ZDHHC12 ZDHHC17 ZDHHC20 ZDHHC21 ZEB1 ZFAND1 ZFAND2B ZFC3H1 ZFP36L1 ZFP36L2 ZFP90 ZFPL1 ZFTRAF1 ZFYVE16 ZGPAT ZGRF1 ZHX1 ZMAT1 ZMAT5 ZMYM2 ZNF107 ZNF12 ZNF121 ZNF134 ZNF138 ZNF146 ZNF148 ZNF180 ZNF181 ZNF195 ZNF205 ZNF219 ZNF22 ZNF224 ZNF226 ZNF23 ZNF235 ZNF267 ZNF268 ZNF277 ZNF28 ZNF283 ZNF285 ZNF292 ZNF302 ZNF335 ZNF33A ZNF33B ZNF37A ZNF384 ZNF397 ZNF420 ZNF441 ZNF480 ZNF483 ZNF484 ZNF507 ZNF510 ZNF511 ZNF518A ZNF519 ZNF521 ZNF567 ZNF574 ZNF592 ZNF593 ZNF598 ZNF624 ZNF627 ZNF638 ZNF644 ZNF654 ZNF680 ZNF700 ZNF721 ZNF765 ZNF787 ZNF800 ZNF84 ZNF845 ZNF891 ZNF92 ZNG1B ZNRD2 ZRANB2 ZRANB3 ZWILCH ZZZ3

Column: pone.0274785.s004.xlsx-S3_Table-S3_Table_Normalized_expression_counts_of_DEGs_specifically_involved_in_growth_metastasis_migration_and_proliferation_in_hOC_cell_lines_analysed
Caption: expression of several regulatory genes which are relevant in cancer [54,55] (Fig 5 and S1–**S3**)  Normalized expression counts of DEGs specifically involved in growth, metastasis, migration and proliferation in hOC cell lines analysed.(XLSX)  Click here for additional data file
Genes (10): AIMP1 CTSK FXYD5 HMMR MRC2 PIBF1 RB1CC1 SAMD9 SLC39A10 TIMP1
